Paper: PMC10079685
Gene lists read by software from the paper's tables and supplementary files (Rummagene). Names were converted to human gene symbols, whatever the organism studied; row order is not kept.

Column: 41598_2023_32126_MOESM1_ESM.docx-1-Target_gene_abbreviation
Caption: Blotting. The bands were quantified using ImageJ. Original blots are presented in Supplementary Information **8**  Supplementary Information
Genes (6): GAPDH, DRD1, DRD2, DRD3, DRD5, DRD4
